Paper: PMC12586104
Source: Rummagene, which extracts columns of genes from supplementary tables. Genes are given as human symbols even where the study used another organism, and not in the table's order.

Column: fimmu-16-1677562.nxml-Table_1-Gene_symbol
Genes (5): MSMB TMEFF2 SPON2 AGR2 CLU
